Paper: PMC11950137
Source: Rummagene, which extracts columns of genes from supplementary tables. Genes are given as human symbols even where the study used another organism, and not in the table's order.

Column: 428_2024_3994_MOESM6_ESM.xlsx-List1-Supplementary_Table_1_List_of_antibodies
Genes (10): BCOR, MSH2, WT1, PMS2, MLH1, MSH6, IFITM1, DES, MME, BCORL1

Column: 428_2024_3994_MOESM7_ESM.xlsx-List_of_genes_in_DNA_panel-Supplementary_Table_2_-_List_of_genes_in_the_DNA_panel
Genes (762): NKX3-1, HSP90AA1, MAGI2, NT5C3B, MAP3K13, JAK2, SRSF2, FANCA, PATZ1, PPARA, MSH3, XRCC6, KIT, EZHIP, RAD50, SLIT2, AXL, VAV1, EGFL7, LYN, DPYD, TMPRSS2, FANCD2, MAPK1, MDM2, PARP3, PRKAR1A, FGF8, KMT2B, FAN1, OGG1, UBE2A, MAX, TET2, FLT4, LIMA1, TRRAP, SPEN, PALB2, ETS1, H3C6, XRCC2, RFC4, HMGA2, LRP5, CARD11, HLA-A, FGF12, RPL5, FGF2, TGFBR2, CNTRL, ACSL6, CDKN2C, ETV1, CDA, PREX2, KMT2A, CD74, SMARCB1, DDR1, KCNJ5, NSD1, POLQ, SOX2, ARAF, PRKDC, CLTC, EPHX1, SH2B3, GREM1, PTPRC, MLH1, GRB7, MUS81, INPP4B, BRD4, CASP8, SNCAIP, PDPK1, LIFR, PARP2, ETV4, EIF4A2, SMAD3, GRB2, PAK1, ERCC2, MSH2, MYH9, CREBBP, NPM1, FGF14, MYCN, NTRK3, ACVR1B, LIG4, RAD9A, TP53BP1, SLC29A1, MRE11, ZNF350, PIK3R3, SETD2, PDGFRA, SUFU, LRIG1, IGF1R, SMO, SETX, TOPBP1, HRAS, KDR, RAD54L, UBE2B, ATR, CUX1, CWF19L2, RUNX1, KIF5B, ICOSLG, IRF4, SHPRH, BBC3, PIK3C2G, IRS2, SETD1A, EPCAM, UBE2I, PER1, PTTG2, PBRM1, FGF7, TPM3, TNFRSF14, EZH2, NOTCH2, PAX7, AR, ERBB3, EP400, CCNE1, PRX, TET1, BLM, STK11, DDX41, CXCR4, CBFB, INHBA, PLA2G2A, XRCC4, NCOA3, COL1A1, PIK3CA, EXT2, PAX5, FOXP1, ERCC4, ERCC6, PARP1, POLD1, H2BC5, RAF1, USP9X, AXIN1, MYH11, NOTCH4, NAT1, PPP6C, PPARD, CSNK1D, RAD51C, PTPRD, CDC73, DCTD, HNF1A, CD79A, P2RY8, MAPK3, NTRK2, RAD1, EXT1, INPP5D, TEK, NFE2L2, RHBDF2, ABRAXAS1, LATS2, CDKN1C, SAMHD1, ANKRD11, PDGFRB, TSHZ2, CIC, FGF3, BUB1B, PRSS8, H3C7, FANCF, DNMT3B, MECOM, TLR4, IKZF2, POLB, TSHR, MKI67, ESR2, DNMT3A, XRCC1, EYA2, EPHA7, EP300, PCNA, CD276, JUN, TSC1, FOXA2, ZFHX3, GRM3, RICTOR, FGF4, RRM1, H3C3, NAV3, EPHA3, RAC1, TFRC, NFE2L3, CDK12, ARID5B, RAD21, PMS1, STAT5B, RAD51D, SMAD4, ERCC1, MAP2K2, CDKN1A, MGAM, BAP1, PAX3, TAF1, ASXL2, VHL, GADD45A, BCL2, XPO1, ATM, STAG2, IRS4, TP63, H3C1, GEN1, PLK2, ANKRD26, BTK, MSH6, BCL10, DTX1, LIG1, SPRED1, RPL22, EPHB6, SLX4, GATA1, H3C12, PIM1, TSHZ3, EGFR, FOXL2, KDM5C, HSD3B1, CAMTA1, IKZF1, FOXO1, RASA1, RABEP1, BCL2L1, NTRK1, VEZF1, WT1, E2F3, MYB, CCDC6, ZNF217, CDK8, UBE2V2, CDKN1B, SPOP, NCOR1, MLH3, CYP19A1, PRF1, ARID1B, H3C8, SDHAF2, TOP2A, SPTA1, SOX10, PTPRS, ZEB2, ERCC5, BRAP, BARD1, RAD54B, ASXL1, PRKCI, CD79B, EIF1AX, TCL1A, MTDH, CBL, JAK3, CSNK1A1, H3C2, TYRO3, MYD88, IGF2, DHX15, NOTCH1, ACVR2A, GPS2, LATS1, NBN, HNF1B, PHF6, NCAM1, EPHB4, FRS2, BCL2L2, ZNF703, TELO2, IDH1, RARA, PIK3CG, RET, LMO1, NT5C3A, CYLD, MALT1, FGF19, CEBPA, RB1, STAT5A, DOT1L, RELN, XPA, IGF1, TNFAIP3, BCR, SETBP1, ETV6, POLE, TRAF7, ZEB1, MGA, SMARCC1, APC, BIRC3, NELFB, NUP93, IFNGR1, TENT5C, MERTK, U2AF1, RUNX1T1, GNA11, POT1, RPTOR, MSH5, CRLF2, PLCG2, KRAS, NEGR1, ROS1, CFTR, FANCG, PHOX2B, CCND2, ACVR1, RBM10, CLTCL1, MLLT3, NCOA4, CDK4, MYOD1, HLA-B, LIG3, SDHC, WRN, TBX3, AURKA, CCND3, H3-3A, WIF1, PPARG, B2M, NCOR2, SGK1, SMARCA2, H1-2, DDR2, PCBP1, RAD51AP1, CACNA1D, AKT2, SIN3A, PARD3, JAK1, MSR1, RPS6KB1, H3C13, YES1, CTLA4, STAT4, LTK, ID3, IRF2, DNAJC21, SYK, SHQ1, EPHA5, KNL1, RAD51B, BRCA1, ALK, CCND1, TCF3, TP53, DCUN1D1, SDHD, INSR, SDHA, TIPARP, RPS6KA4, CDK6, PASK, GNA13, H3C15, AXIN2, FANCE, SMG1, FGFR2, TLR2, IKBKE, NT5E, BRCC3, HNRNPK, H3C10, WHR1, H3C4, TRAF2, CTNNB1, SP140, MPL, RHEB, RNF8, EPPK1, SND1, MED12, AKT3, BIRC5, TGFBR1, CSNK1E, STK40, PTPN11, QKI, STAG1, ABL1, CENPA, SMC1A, NKX2-1, PIK3CB, PIK3CD, NOTCH3, BCL2L11, KMT2D, PDE4DIP, MGMT, MCPH1, PTPRT, ZRSR2, PPP2R2A, FANCL, ELK1, SMARCC2, RAD23B, EGR3, BCL6, ETV5, SMC3, ARID3A, EML4, SMARCA4, KDM5A, ELF3, DCLRE1C, MST1R, ZBTB7A, FGF6, RFC2, ATRX, BRAF, CDKN2B, RECQL, PTCH1, FLT3, TMEM127, SETD1B, SOCS1, STAT3, IL10, DHFR, BRIP1, MCL1, JAM3, FUBP1, MAGED1, KAT6A, HGF, MAF, NT5C2, CLSPN, IRS1, RFC1, FGF1, JAM2, RIT1, ZNF521, CD22, VTCN1, GATA4, ABL2, MYC, ERCC3, YAP1, TWIST2, NFKBIA, CEP57, EXO1, RPA1, PLCG1, RAD52, CHD4, DNAJB1, BTG2, FANCM, H3C14, PTPRK, CUL4A, PIK3R2, DAXX, DDB2, MITF, RAD18, FANCB, ESR1, TOP1, PHB1, FLI1, CD70, UGT1A1, ARID1A, BTG1, LAMP1, SRC, CDH1, CCN6, XIAP, FGFR3, PIK3C2B, TET3, NHEJ1, EPHB1, CTCF, RNF168, UIMC1, EWSR1, MTAP, UBE4B, PTEN, CIITA, BABAM1, ZBTB2, LRRK2, RTEL1, H3C11, HLA-C, DICER1, MEN1, FGF9, PCLO, RECQL5, BCORL1, RANBP2, KEL, KEAP1, CHEK2, MAP2K4, SMARCD1, PIK3R1, DCTN1, SF3B1, FAS, EED, GPC3, DCK, PDK1, XRCC5, RYBP, RNF213, MAP3K4, NACC2, MAP3K1, SDHB, ATMIN, ATRIP, CTNNA1, RECQL4, DMC1, MDM4, GNAS, NRG1, PIK3C3, GSK3B, PAK3, JARID2, ERRFI1, NRAS, FAT1, PRDM1, HOXB13, FYN, TBL1XR1, DNM2, FLCN, TJP1, FGF23, SH2D1A, EIF4E, RHOA, FLT1, H3-4, TFE3, LZTR1, PMS2, IL7R, NUTM1, BMPR1A, TCF7L2, FGFR4, FANCC, FH, SNAI3, MDC1, GATA3, RAD51, B4GALT3, HDAC2, BRCA2, MUTYH, PPM1D, MBD6, GLI1, SMAD2, AJUBA, TERF2, H3-5, MKNK1, DNMT1, CSF1R, PAK5, NF2, XRCC3, SOX17, ERBB2, ERBB4, MMP8, RNF43, INPP4A, NAB2, PPP2R1A, RAB35, MEF2B, FANCI, CDKN2A, LRP1B, RAD17, CALR, MAP3K14, CRKL, ZNF365, CSF3R, NFKBIZ, GNAQ, HELQ, KLHL6, PMAIP1, MET, PTPRO, SOX9, FBXW7, PGR, NF1, CUL3, HUS1, IDH2, APEX1, H3-3B, BCOR, RNF146, ALOX12B, SMARCE1, GABRA6, BCL9, ARFRP1, AURKB, CYP17A1, FGF10, RBBP8, ARHGAP35, KAT5, MST1, F11R, RPS6KB2, MAPK8IP1, USP6, CHD2, KMT2C, ERG, FAT4, TSC2, GATA2, INHA, MYO18A, FGFR1, ARID2, SUZ12, GRIN2A, MAP2K1, PNRC1, PTPRB, KLF4, FOXA1, XPC, SNAI2, KDM6A, HDAC1, PAX8, DROSHA, AIP, VEGFA, ARHGEF28, TWIST1, AKT1, FGF5, DIS3, REL, GATA6, SNAI1, CHEK1

Column: 428_2024_3994_MOESM7_ESM.xlsx-List_of_genes_in_DNA_panel-Unnamed_2
Genes (782): INHBA, CDC73, PPM1D, MYH11, RHEB, SMARCD1, HMGA2, MAPK8IP1, FUBP1, CFTR, CDKN2C, SMARCE1, MALT1, UBE4B, STK40, PARP1, CIITA, ATR, SMAD4, XRCC5, PTPRS, RBM10, PAK5, SOX17, POLB, NFE2L3, PAK3, CEP57, CBFB, H3-4, LIG4, MGA, DROSHA, ZNF365, SLIT2, PTPRO, MYO18A, ACVR1, NFKBIZ, KRAS, RAD51C, RNF168, TSHZ2, BRCA1, PTTG2, MRE11, TRRAP, SND1, MLH3, BUB1B, KAT6A, ZEB1, ERBB4, ARHGEF28, SMARCC2, SPRED1, RNF213, DDX41, TP63, CARD11, TFRC, TNFRSF14, TCF3, H1-2, ICOSLG, FLT4, YES1, ZRSR2, SETD1A, CHD4, TJP1, AXL, HSD3B1, BCOR, FAAP24, CLTC, EIF4E, IL7R, RFC1, PHOX2B, DOT1L, MAPK1, EML4, BTG1, CCDC6, PRX, LATS2, NF2, ZEB2, SDHA, NSD2, WT1, PRKCI, NKX3-1, ZNF217, LIFR, XPC, ETV1, MSH2, BABAM1, AJUBA, FOXP1, P2RY8, HLA-A, RPTOR, NFE2L2, RUNX1, RAD51, FANCA, BCL9, DAXX, KMT2B, FGF14, IGF1, TSHZ1, NRAS, USP9X, ARHGAP35, PARD3, TGFBR2, TOP1, GLI1, JAK1, STAT3, JAK3, STAG2, VHL, FANCE, DPYD, ERRFI1, RUNX1T1, CEBPA, NOTCH1, USP6, DCK, CDKN1B, PTCH1, FGF9, NTRK3, GRM3, RPL22, KDM6A, MTOR, JAM3, H3C7, SMARCA4, EWSR1, B4GALT3, ABRAXAS1, MECOM, PIM1, QKI, TRAF2, FOXO1, PPP6C, SMARCB1, CDK6, ACSL6, EPHA5, ETV5, BABAM2, KDM5A, ARID1A, ERCC5, PRDM1, H3C1, NAB2, NUTM1, ARID1B, MKI67, EPPK1, MYOD1, FLT3, CYP17A1, ERCC3, XRCC2, SNAI2, APC, RB1, PARP3, RFC2, FLCN, MDM4, SYK, XRCC1, PIK3CB, VEGFA, CDK12, NEGR1, FGFR4, CUL4A, LYN, RECQL5, ABL1, VAV1, CD274, GSK3B, EIF4A2, NSD3, CIC, ABRAXAS2, CCND2, DNAJB1, FGFR2, JUN, STAT5B, DIS3, H3C10, DDB2, NOTCH2, MEF2B, PMAIP1, SDHAF2, CUL3, DCTN1, VEZF1, XIAP, FYN, SETX, KDR, RABEP1, TET3, CDKN2B, RFC4, FGF10, GNAQ, NCOA3, PLCG2, OGG1, PATZ1, KMT2A, RAD51AP1, IDH1, FANCL, BCL2, CCND3, TELO2, FGF7, AR, NACC2, PMS1, PTPRB, STAT5A, MEN1, XRCC6, AKT3, MAP3K13, DNMT3A, FGF4, DHFR, CYLD, EXO1, NCOR2, RAD52, NUP93, LTK, ROS1, SLC29A1, RAD21, ERCC1, FANCC, RAD18, EPHX1, EGR3, UBE2B, ALOX12B, SDHD, EGFL7, SOCS1, RIT1, MGMT, BCL2L1, RHBDF2, MSR1, GRB2, ZBTB2, FLT1, BTK, RET, PCNA, PDPK1, CTCF, PAX7, CRKL, CENPA, ATMIN, PHB1, CHEK2, U2AF1, TET2, MERTK, PDK1, RPS6KB1, BRIP1, POLD1, PTPRK, IKBKE, RNF146, FOXL2, CUX1, EMSY, REL, GATA4, RECQL, CSNK1E, CDKN1A, H3C2, MGAM, MCPH1, AIP, PCBP1, CTNNB1, CTNNA1, BCR, AURKB, SETBP1, MLLT3, ZFHX3, PAK1, RAD50, CXCR4, EPHB4, TWIST1, PDGFRB, SGK1, AXIN2, XRCC4, FAT1, RASA1, MAP2K4, PDCD1LG2, FRS2, GATA2, BRCC3, SOX2, H3C8, MSH3, ZNF350, MYCL, BCL2L2, SRC, JAK2, LAMP1, PTPRD, TP53, ELK1, MITF, BRCA2, MET, RAD9A, ATM, DMC1, LIG3, SETD2, MUS81, NT5C3A, NPM1, GRIN2A, POLQ, MDC1, RPS6KA4, CDKN1C, RNF43, RNF8, RPA1, FGFR1, SLX4, PIK3C2B, PRF1, CD79B, MCL1, SUZ12, TBX3, WRN, H3C14, CCNE1, PNRC1, GNA11, YAP1, LZTR1, H3C3, FGF3, PARP2, SPOP, ACVR2A, RYBP, TPM3, CSF1R, TMEM127, NKX2-1, HUS1, GATA3, UIMC1, ESR2, ARID2, SNCAIP, PRKN, MAP2K2, RANBP2, NCOA4, EZH2, HLA-B, EED, ACVR1B, ERBB2, TGFBR1, FLI1, TWIST2, SMC3, PAX8, GPC3, BCL10, INPP5D, PLA2G2A, HNF1A, RAD54L, EPCAM, MPL, H2AX, GNAS, CCND1, NHEJ1, STAG1, POLE, SPEN, TAFAZZIN, BRAF, FBXW7, TSHZ3, FGF6, BCL2L11, UBE2V2, BRD4, BBC3, LRRK2, H3-3B, DNMT1, EYA2, TMPRSS2, HNRNPK, FANCB, POT1, MAGI2, MYH9, EXT1, EP400, PIK3R1, SMAD3, KCNJ5, SDHC, MSH6, TCF7L2, PCLO, DCLRE1C, INPP4B, FANCM, LIG1, PGR, CBL, PMS2, TAF1, NSD1, NT5C3B, SMARCC1, SHPRH, SIN3A, ARAF, IKZF2, ERCC6, ELF3, PIK3R2, PPP2R1A, CD79A, RAD17, MUTYH, SMC1A, EGFR, HSP90AA1, BARD1, ALK, ID3, PIK3CA, INSR, PDE4DIP, SAMHD1, WIF1, COL1A1, IFNGR1, PTEN, TET1, PHF6, GATA6, SF3B1, H3C15, PRKDC, PIK3C3, SP140, CCN6, GATA1, PLK2, DDR1, KNL1, SMARCA2, PPARA, FGF5, PIK3CG, GADD45A, DNMT3B, VTCN1, NBN, PPP2R2A, MAPK3, CASP8, CDK8, NRG1, ERG, PRSS8, IL10, NELFB, EZHIP, XPO1, PPARG, MYB, HDAC2, PRKAR1A, ABL2, H3-3A, CAMTA1, DCTD, EPHB1, SH2B3, FGF12, DTX1, ARFRP1, KLF4, SDHB, ERBB3, ETS1, MAP3K14, CSF3R, EPHA7, STAT4, MYCN, AKT1, H3-5, PDGFRA, CDH2, APEX1, COP1, SMO, KIT, H3C13, ADGRA2, DCUN1D1, IGF1R, LATS1, SRSF2, LRIG1, MAGED1, KMT2C, AKT2, GPS2, PALB2, PIK3CD, BLM, RAD51B, EP300, CD22, NOTCH3, FGF8, XRCC3, BMPR1A, EPHA3, RPS6KB2, MAX, H3C6, HOXB13, CACNA1D, BRAP, FGF19, MST1, ARID3A, UBE2I, RTEL1, TOPBP1, TNFAIP3, ZNF521, CDH1, F11R, H2BC5, TSHR, NOTCH4, FGF23, RICTOR, AURKA, BCL6, SMAD2, PAX3, PER1, SNAI3, JAM2, SHQ1, GREM1, TFE3, PAX5, EIF1AX, IGF2, ZBTB7A, RRM1, AMER1, PREX2, CALR, IRF4, TSC2, MAP3K1, RAB35, ASXL2, TCL1A, PTPN11, GABRA6, KAT5, HELQ, EXT2, NTRK2, DHX15, PASK, MSH5, KEAP1, ERCC2, DICER1, KMT2D, RAD54B, LIMA1, MDM2, CREBBP, KLHL6, MAP3K4, CRLF2, BIRC5, MAF, TP53BP1, IRS1, SUFU, TYRO3, MBD6, CD74, SNAI1, SETD1B, RBBP8, ANKRD26, E2F3, PLCG1, HLA-C, LRP5, LMO1, DNM2, TBL1XR1, GEN1, SOX10, RAF1, CDK4, DDR2, FGF2, XPA, KDM5C, WHR1, CLSPN, MMP8, FANCF, FAT4, RAD1, ANKRD11, CD70, MAP2K1, BAP1, TERF2, CWF19L2, NFKBIA, FAS, LRP1B, BCORL1, NCAM1, HGF, CDA, CLTCL1, IRS4, H3C4, FANCD2, TLR4, DNAJC21, ARID5B, MED12, PTPRC, FOXA1, FH, RAD51D, RARA, FGFR3, GNA13, CSNK1D, MKNK1, SOX9, NT5E, H3C11, RELN, ERCC4, MTDH, CNTRL, NAT1, NCOR1, CHEK1, FANCG, RHOA, TRAF7, SH2D1A, TEK, KEL, RAC1, PIK3C2G, MTAP, UBE2A, NF1, HRAS, UGT1A1, AXIN1, IKZF1, KIF5B, MLH1, IRF2, PDCD1, ATRX, TENT5C, ETV6, PBRM1, ZNF703, ETV4, NAV3, TSC1, TOP2A, NT5C2, GRB7, TLR2, BTG2, RECQL4, FAN1, INHA, B2M, SPTA1, ASXL1, IRS2, PPARD, STK11, CD276, ELOC, HDAC1, PIK3R3, CSNK1A1, ESR1, RPL5, H3C12, ATRIP, FANCI, CDKN2A, GID4, TIPARP, IDH2, CYP19A1, CTLA4, INPP4A, JARID2, MST1R, EPHB6, FOXA2, PTPRT, RAD23B, NTRK1, MYD88, MYC, SMG1, FGF1, BIRC3, HNF1B

Column: 428_2024_3994_MOESM9_ESM.xlsx-List1-Unnamed_2; 428_2024_3994_MOESM9_ESM.xlsx-List1-Unnamed_17
Genes (9): PTEN, ATM, TP53, FANCD2, TSC1, PDGFRB, RB1, ERCC3, CREBBP

Column: 428_2024_3994_MOESM10_ESM.xlsx-List1-Supplementary_Table_5_Differential_Gene_Expression_in_KAT6B_A_KANSL1_Fusion_Patients_by_Survival_Status
Genes (8): SERTM2, FOS, SPP1, PRAME, ABCA8, SLC2A12, MFAP5, PENK

Column: 428_2024_3994_MOESM11_ESM.xlsx-B_EA_Ridgeline_plot_underlying-Unnamed_2
Genes (195): BLOC1S6, HAUS8, PINX1, POLD1, MAP4K2, POLG, WRNIP1, PSMA3, UBE2C, MCM6, NCAPD2, TXNDC5, VAMP2, PSMD5, PSMD4, TMX1, PSMC6, CDC7, CIT, PARP1, NUSAP1, BICD1, COPB2, MAP3K10, DYNC1H1, SPAST, VAMP3, RAB33B, WNT7B, SMARCA4, NEIL2, KNSTRN, GOPC, HMGA2, SLBP, COG3, CKS1B, RAB8A, STX16, SEC22A, LRWD1, COPE, BCL6, TOP2A, MAP3K21, COG6, PSME1, NEIL1, SEC23A, ORC2, DTNBP1, RAB6B, NTHL1, DYNC1I1, WNT5A, TIMELESS, PCNT, KIF3A, RACGAP1, TRAPPC1, YIPF5, CKS2, LIG1, MCM5, SNX8, KIF4A, LATS1, DAXX, BUB1B, SEC22B, KIFC1, POLA2, MCM3, FZR1, APEX1, SPAG5, ZWINT, KIF23, MCMBP, POLE, SPDL1, PSMD11, HAUS7, SAR1A, SEC24D, STX10, DST, KLC2, TPR, RANBP1, PARP2, TTC21B, KIF1A, VPS13A, TENT4A, APBA1, MDFI, PSMC1, POLD2, DOP1B, AP1S3, MBD4, PSMA6, CDK4, RPA2, STX4, MON2, CEP72, MAPT, GOSR2, CENPE, PAF1, HAUS4, TPX2, MACF1, CNTNAP1, TMED10, LMAN1, SEC31A, MAP3K9, PRC1, RAB9B, STX7, APBB1, TACC3, PUM1, IFT46, MCM4, MAP1B, EXOC5, PKN1, RRS1, RAB3IP, PSMF1, MAP2K1, RFC2, CDC42, TP53, DICER1, SUN2, ING5, RER1, SAC3D1, NME7, BBS1, GCC2, DAB2, COG5, PCNA, SCFD1, KIF3B, RPGR, USP47, AP1G1, HACD3, PICK1, MAP4K5, USO1, PSMA2, POLA1, BIRC7, BLOC1S5, KIZ, SEC24C, RFC4, EZH2, NDEL1, DNM2, ARL1, HMGB2, GOLGA5, KIF2A, MGARP, TRIP11, SMC1A, ARCN1, NCAPG, NEXMIF, DDX11, COG4, TTN, TMED2, RGS14, PRKD1, MCM8, FEN1, RAB10, LLGL1, PRIM2, MCM2, MYBL2, DBNL, MPPE1, AP3M2, CLTC

Column: 428_2024_3994_MOESM12_ESM.xlsx-E_clusters-Unnamed_5
Genes (29): RFC4, MCM4, ING5, POLA2, MCM5, FEN1, MCM6, MCM3, PSMD4, CDC7, PCNA, PSMA2, EZH2, POLD1, MCMBP, SMARCA4, BCL6, FZR1, MCM2, SLBP, DDX11, POLA1, CKS1B, POLE, RFC2, TIMELESS, MCM8, LIG1, POLD2
